Gene lists read by software from the paper's tables and supplementary files (Rummagene). Names were converted to human gene symbols, whatever the organism studied; row order is not kept.

Genes (53): ABHD5, ACAD9, ACADM, ACADVL, ACTA1, ADSS1, AGK, AGL, AGRN, AHCY, ALDOA, ALG14, ALG2, AMACR, AMPD1, ANO5, ATP2A1, ATP7B, B3GALNT2, B4GAT1, BAG3, BIN1, C1QBP, CACNA1S, CAPN3, CASQ1, CAV3, CCDC78, CFL2, CHAT, CHKB, CHRNA1, CHRNB1, CHRND, CHRNE, CLCN1, CNTN1, COL12A1, COL13A1, COL6A1, COL6A2, COL6A3, COLQ, COQ2, COQ4, COQ7, COQ8A, COQ9, COX15, COX20, COX6B1, CPT1A, CPT2
Column: bmjno-7-2-s001.docx-0-GENE

Genes (49): CRPPA, CRYAB, DAG1, DES, DGUOK, DMD, DNA2, DNAJB6, DNM2, DOK7, DPAGT1, DPM1, DPM2, DPM3, DYSF, EMD, ENO3, ETFA, ETFB, ETFDH, FBXL4, FDX2, FHL1, FKBP14, FKRP, FKTN, FLAD1, GAA, GATM, GBE1, GFER, GMPPB, GNE, GOSR2, GYG1, GYS1, HACD1, HADH, HADHA, HADHB, HMBS, HNRNPA2B1, HNRNPDL, ISCU, ITGA7, KBTBD13, KCNJ2, KLHL40, KLHL41
Column: bmjno-7-2-s001.docx-0-GENE_1

Genes (50): LAMA2, LAMP2, LARGE1, LDB3, LDHA, LMNA, LMOD3, LPIN1, MAN2B1, MAP3K20, MATR3, MEGF10, MGME1, MICU1, MPV17, MTM1, MUSK, MYH2, MYH3, MYH7, MYL2, MYO18B, MYOT, MYPN, OPA1, OPA3, ORAI1, PDSS2, PFKM, PGAM2, PGK1, PHKA1, PHKB, PLEC, PNPLA2, PNPLA8, POGLUT1, POLG, POLG2, POMGNT1, POMGNT2, POMK, POMT1, POMT2, PREPL, PUS1, PYGM, PYROXD1, RAPSN, RBCK1
Column: bmjno-7-2-s001.docx-0-GENE_2

Genes (47): RNASEH1, RRM2B, RXYLT1, RYR1, SCN4A, SGCA, SGCB, SGCD, SGCG, SIL1, SLC16A1, SLC18A3, SLC22A5, SLC25A20, SLC25A3, SLC25A4, SLC25A42, SLC5A7, SMCHD1, SMN1, SMN2, SMPX, SPEG, SQSTM1, STAC3, STIM1, SUCLA2, SUCLG1, SYT2, TANGO2, TCAP, TIA1, TK2, TNNT1, TNPO3, TOR1AIP1, TPM2, TRAPPC11, TRIM32, TRMT5, TWNK, TYMP, VAMP1, VCP, VMA21, VRK1, YARS2
Column: bmjno-7-2-s001.docx-0-GENE_3

Paper: PMC12684107
